Paper: PMC5896562 (part 35 of 67)
Gene lists read by software from the paper's tables and supplementary files (Rummagene). Names were converted to human gene symbols, whatever the organism studied; row order is not kept.

Column: NIHMS882515-supplement-Supp_Table_4.xlsx-GSEA_Genesets_Analyzed-TSPO
Caption: to annotate differentially enriched biological pathways (Fig. 2b, c, Extended Data Fig. 4, and **Supplementary Table 4a–f**)
Genes (1001): AAAS, ABCB6, ABCB7, ABCC4, ABCC5, ABCD4, ABHD5, ABI1, ABL1, ACADM, ACAT2, ACBD3, ACLY, ACO1, ACSL1, ACSL4, ACSM3, ACSS1, ACTR1B, ACVR1B, ADA2, ADAM17, ADAM19, ADD3, ADM, ADORA2B, ADSS2, AFDN, AFF2, AGPAT1, AGPAT5, AIFM2, AIMP1, AK1, AK4, AKAP1, AKT1, ALCAM, ALDH9A1, ALG13, AMZ2, ANG, ANK3, ANKH, ANKRD27, ANKRD49, ANO10, ANP32E, ANXA2, ANXA6, ANXA7, AP3B1, AP3S1, APEX1, APH1B, APOBEC3B, APOE, APP, ARAP2, ARHGAP11A, ARHGEF16, ARHGEF17, ARHGEF2, ARHGEF3, ARHGEF40, ARID5B, ARL17A, ARNT2, ARPC3, ARPC5, ARSG, ASRGL1, ATF3, ATF4, ATF5, ATF7IP, ATG10, ATG4B, ATG4D, ATP1B3, ATP5F1C, ATP5F1E, ATP5PF, ATRX, B4GALT4, BAIAP2, BARD1, BAX, BCAR1, BCAT1, BCAT2, BCL2, BCL7B, BDH2, BECN1, BET1, BHLHE40, BID, BIRC2, BIRC5, BLM, BLOC1S6, BLVRA, BLVRB, BNIP1, BNIP3L, BRCA1, BRCA2, BRF1, BRMS1L, BRSK2, BTN3A2, BTN3A3, BTRC, BUB1, BZW1, C1QL1, CACFD1, CACNA2D1, CALM1, CALM2, CALU, CAMK2D, CANX, CAP2, CAPG, CAPZA2, CARD10, CASP3, CBS, CBX8, CCDC134, CCDC85C, CCNA2, CCND1, CCND3, CCNG2, CCNH, CCPG1, CCT5, CCT6A, CD200, CD36, CD55, CD63, CD9, CDADC1, CDC23, CDC6, CDC7, CDCA3, CDH1, CDH13, CDK10, CDK12, CDK13, CDK17, CDK5, CDK7, CDKL5, CDKN1A, CDKN2A, CDKN2D, CDKN3, CDON, CDR2L, CEBPD, CEBPG, CENPF, CENPN, CEP250, CEP290, CEP57, CEP68, CETN2, CETN3, CHAC1, CHAF1A, CHEK2, CHIC2, CHMP6, CHST15, CIB1, CILK1, CKMT1A, CKMT2, CLDN11, CLIC1, CLIP1, CLN5, CLN6, CLN8, CLOCK, CMSS1, CNOT8, COL18A1, COL27A1, COL4A6, COL9A2, COL9A3, COMT, COPS2, COX5A, CPD, CPE, CPNE7, CRABP1, CRABP2, CREB5, CSF1, CSNK1E, CSNK2A1, CSPG5, CSTB, CTNNA1, CTNS, CTSB, CTSF, CTSL, CTSO, CTTNBP2NL, CX3CL1, CYB5R3, CYBB, CYC1, CYCS, CYP1B1, CYTH1, CYTH3, DDB2, DDI2, DDIT4, DDX3X, DGKZ, DHODH, DHX32, DIAPH3, DLAT, DLST, DMD, DMPK, DNAJC12, DNAJC2, DNAJC21, DNAJC9, DNER, DOCK4, DOCK8, DPEP1, DPH1, DPM1, DPP7, DPYSL2, DST, DTL, DUS1L, DUSP1, DUSP10, DUSP18, DUSP6, DYRK3, E2F3, EBP, ECE1, EEF1B2, EFR3A, EGLN2, EGLN3, EGR1, EIF2AK2, EIF3D, EIF3M, EIF4A2, EIF5, EIF5A2, ELOB, ELOC, EML4, EMP2, EPB41, EPHA2, ERAP1, ERCC3, ERCC5, ERO1B, ERRFI1, ETFBKMT, ETNK1, EWSR1, EXOSC1, EXOSC2, EYA1, FADD, FADS1, FAM131B, FAM169A, FAM171A1, FAM222B, FAM234A, FBXO3, FBXO32, FBXO5, FBXW7, FCHO2, FDXACB1, FEN1, FERMT1, FEZ1, FGD6, FGF11, FGFBP3, FGFR1, FKBP1A, FLNB, FNIP2, FOLH1, FOXC1, FOXO1, FOXO3, FRS2, FRY, FSTL1, FUCA2, FUT4, FXN, FXR2, FYN, G3BP1, GAA, GABARAP, GADD45B, GALNT7, GAPDH, GATAD2A, GBA2, GBP2, GCLM, GCNT1, GFOD1, GGA2, GGH, GID8, GINS1, GLIS2, GLS, GLUD2, GM2A, GMDS, GMFB, GNA13, GNAI1, GNAO1, GNAS, GNB4, GNB5, GNG7, GNL3L, GNPDA1, GOLGA4, GOSR1, GP5, GPAA1, GPC1, GPM6B, GPRC5B, GPSM2, GPX7, GRAMD1A, GRB14, GRN, GSTK1, GSTM3, GTF2A1, GTF2H1, GTSE1, GUCY1B1, H1-1, H1-10, H2AC20, H2AX, H2AZ1, H2BC11, H2BC12, H2BC17, H3C2, H4C11, HADHB, HARS1, HBD, HBEGF, HCLS1, HDAC5, HEG1, HIGD1A, HK2, HLA-A, HLA-DRA, HLA-E, HLA-F, HMG20A, HMGB2, HMGN1, HMOX1, HNMT, HNRNPH3, HOXA10, HPRT1, HSCB, HSF4, HSP90AA1, HSPA13, HSPA5, HSPB1, HSPG2, HTRA1, HVCN1, IARS1, ID2, ID3, IFI30, IFI44, IFITM1, IFNGR1, IFT25, IGF2R, IGHMBP2, IL12A, IL13RA1, ILDR2, INCENP, ING4, INO80, INPPL1, INSIG1, INSIG2, IRF7, IRGQ, IRS2, ITGB1, ITGB6, ITM2B, ITPR1, ITPR2, ITPR3, IVD, JADE1, JAG1, JAG2, JAK1, JAK2, JMY, JPT1, KANK1, KANK2, KBTBD11, KCNA2, KCNJ8, KCNK1, KCNS3, KCTD1, KDELR3, KDM4C, KDM5A, KDM6B, KIAA2013, KIDINS220, KIF15, KIF20B, KIF2C, KLHL27, KMT5A, KPTN, LAGE3, LAMP2, LARGE1, LDHB, LGALS1, LGALS8, LIMCH1, LOX, LPP, LRP1, LRP5, LRP8, LRPPRC, LTB4R, LY96, LYAR, LYN, LYRM2, LYSMD2, MACO1, MAGEA12, MAGI1, MAL, MALT1, MAMDC2, MAP1B, MAP2K2, MAP3K13, MAP3K8, MAP3K9, MAP6, MAP7D2, MAPK13, MAPK3, MAPRE3, MARCKS, MATN2, MC1R, MCMBP, MDH1B, MED6, MEN1, MET, MEX3D, MFAP3L, MGLL, MGP, MGST2, MIEN1, MIF, MLH1, MLST8, MNAT1, MPC1, MPZL1, MRPL28, MRPL3, MRPL58, MRPS21, MRPS7, MRTO4, MSH5, MT2A, MTA1, MTAP, MTHFD2, MTHFSD, MXD4, MYC, MYH9, MYL5, MYLK, MYNN, MYO9B, NAE1, NAP1L1, NAPA, NCAM1, NCAPG, NCK1, NDE1, NDN, NDUFA2, NDUFA9, NDUFB7, NDUFS3, NDUFS8, NEDD4, NELFA, NFAT5, NFE2L1, NFIL3, NFKBIA, NHP2, NLGN2, NME1, NME3, NME7, NOP16, NOP56, NOTCH2, NPDC1, NR2F2, NR2F6, NR4A1, NR5A2, NRBP1, NRDC, NRGN, NRIP1, NRP1, NSD1, NSDHL, NT5DC2, NTAN1, NUDCD3, NUDT2, NUF2, NUP43, NUP85, OBI1, OBSL1, ODC1, OGFR, OGG1, OIP5, OLFML2A, PADI2, PAG1, PALM, PAPOLG, PARVB, PCBP4, PCF11, PCK2, PCNA, PCSK6, PDCD6, PDCD6IP, PDIA4, PDK1, PDK3, PDK4, PERP, PEX12, PEX3, PFDN1, PFDN5, PFKFB4, PFN2, PGK1, PHF21A, PHKB, PHLDA1, PHYH, PIAS3, PIGB, PIP4P2, PKD1, PKM, PKMYT1, PKN1, PLBD1, PLCE1, PLK2, PLSCR1, PLTP, PLXNA3, PMAIP1, PMEL, PMP22, PMS1, PNMA2, PNPLA2, PODXL, POLA1, POLR1C, POLR2D, POLR2F, POLR2L, POLR3K, POMP, POMZP3, PON2, PORCN, POT1, PPA1, PPDPF, PPM1A, PPM1B, PPP1R2, PPP2R1A, PPP2R5D, PRDM4, PREX1, PRIM1, PRKAB2, PRKCA, PRKCI, PROS1, PRP4K, PRPF3, PRPS1, PSD3, PSMA7, PSMB10, PSMB2, PSMB6, PSMB8, PSMB9, PSMD14, PSMD9, PSME1, PTK2B, PTP4A1, PTP4A3, PTPA, PTPN14, PTPN4, PTPRO, PTTG1IP, PXDN, PYGB, PYGM, PYROXD2, QSER1, RAB22A, RAB29, RAB2A, RAB3A, RAB3D, RAB5C, RAD23A, RAD50, RALGDS, RAN, RANGAP1, RASGRP3, RASSF3, RBCK1, RBFOX2, RBM14, RBM38, RBMS3, RBP1, RCAN1, RCC1, RCC2, RDM1, REEP1, REEP5, RELB, RERE, REV1, RFC5, RFWD3, RFXANK, RHOU, RIPK1, RLIM, RNASEH2A, RND3, RNF130, RNF44, RNH1, ROCK1, ROCK2, RPA1, RPL18A, RPL22, RPL27A, RPL34, RPL35, RPL41, RPS23, RPS28, RPS29, RPS3, RPS3A, RPS6KA5, RPS7, RRM2, RRP1B, RRS1, RSF1, RTP4, RUSC2, RUVBL2, S100A1, S100A13, SAXO6, SCD, SDC1, SDHD, SEC16A, SEC23IP, SEMA3C, SEMA4D, SEMA7A, SERINC5, SERP1, SERPINI1, SET, SF1, SF3B3, SFPQ, SFXN1, SGCD, SGO2, SGPP1, SH2B3, SH3BP2, SH3GLB1, SH3PXD2A, SH3RF1, SHBG, SIAH1, SIRAL2, SIRPA, SKP1, SLBP, SLC16A1, SLC25A29, SLC25A3, SLC27A4, SLC2A3, SLC2A4, SLC30A6, SLC33A1, SLC35D1, SLC35G2, SLC39A3, SLC3A2, SLC40A1, SLC46A3, SLC6A9, SLC7A1, SLC9A1, SLIT2, SLTM, SMC2, SMCHD1, SMOX, SMTN, SNRPB2, SNRPD1, SNRPD2, SNX27, SOCS2, SOCS3, SOD1, SOD2, SORBS2, SOS1, SOX2, SP100, SPATA2, SPEN, SPG7, SPIN3, SPINT1, SPOCK1, SPOPL, SPR, SPTBN1, SRC, SRGN, SRPK1, SRPX, SRSF1, SRSF10, SRSF2, SRSF3, SSBP2, SSR4, SSX2IP, ST3GAL1, STAT6, STK32C, STK38, STK4, STOM, STRN3, STX16, STX5, SUGP1, SULF2, SULT1A1, SUMF2, SVIL, SYTL2, TADA2A, TAF12, TAF2, TAF6, TAF9, TAMM41, TAPBP, TBKBP1, TBL1XR1, TCEAL1, TCEAL8, TCN1, TDG, TEAD3, TEAD4, TF, TFAP2A, TFCP2L1, TFG, TFRC, THBS3, TIMELESS, TIMM17A, TIMM44, TIMM9, TIMP2, TIPARP, TJAP1, TJP1, TKT, TLCD3A, TLE1, TLN1, TLN2, TM4SF1, TMCC1, TMED10, TMEM117, TMEM123, TMEM168, TMEM178A, TMEM186, TMEM259, TMEM43, TMOD3, TMX4, TNFAIP6, TNFAIP8, TNFRSF10B, TNFRSF12A, TNFRSF14, TNPO1, TNS1, TNS3, TOLLIP, TOM1L1, TOMM22, TOMM34, TOMM5, TOP2B, TP53, TP53INP2, TRIM23, TRIM24, TRIM28, TRIM37, TRIM68, TRIM8, TRMT61A, TRPC1, TSPO, TSR1, TSR2, TTF2, TTK, TUBB2A, TUBGCP4, TUFT1, TUSC3, TWF2, TYMS, UBA52, UBA7, UBAC1, UBE2C, UBE2I, UBIAD1, UBL3, UCHL5, UCK2, UGCG, UPF1, UPP1, UQCRFS1, UROS, USE1, USP16, UVSSA, VCAN, VEGFA, VPS11, VPS26B, VWF, WASF3, WASHC5, WBP1L, WDR1, WIPF1, WSB2, WWTR1, XPO1, XRCC6, YIPF2, YWHAB, YWHAZ, ZBTB14, ZBTB43, ZC3HAV1, ZFAND3, ZFP2, ZFP36L2, ZMIZ2, ZMPSTE24, ZMYM6, ZNF174, ZNF24, ZNF426, ZNF43, ZNF473, ZNF503, ZNF549, ZNF556, ZNF580, ZNF600, ZWILCH, ZWINT, ZXDC, ZYX

Column: NIHMS882515-supplement-Supp_Table_4.xlsx-GSEA_Genesets_Analyzed-NDUFS3
Caption: to annotate differentially enriched biological pathways (Fig. 2b, c, Extended Data Fig. 4, and **Supplementary Table 4a–f**)
Genes (978): AAMDC, AASDHPPT, ABCC5, ABCF2, ABHD17B, ABI2, ABTB2, ACACA, ACADM, ACADVL, ACAN, ACBD3, ACER3, ACKR3, ACO2, ACSL1, ACTN1, ACVR1, ACVR2B, ADAM10, ADAM12, ADARB2, ADM, ADRB2, AGPAT3, AGPAT5, AHR, AK1, AK3, AKAP7, AKR1B1, AKR7A3, AKT2, ALDH18A1, ALDH3A2, ALDH5A1, ALDH9A1, AMIGO1, AMIGO2, AMOT, ANGPTL2, ANK3, ANKRD16, ANKRD34A, ANLN, ANP32B, ANXA2, AP1S2, APH1A, APLP1, APOE, APOL6, APP, APRT, ARFGEF1, ARHGAP27, ARHGAP45, ARL13B, ARL2, ARL4A, ARL6IP5, ARMCX2, ARPP19, ARRDC4, ARSB, ASF1A, ASF1B, ASNS, ATF1, ATP13A3, ATP1B2, ATP2A2, ATP6V1D, ATXN10, AURKA, B3GAT3, B3GNT5, B4GALT1, BABAM2, BACE1, BACH1, BAG5, BARD1, BATF3, BAZ2B, BBS4, BCAT2, BCL11A, BCL2, BCL2L13, BHLHE40, BID, BIRC5, BLM, BMAL1, BMI1, BMPR2, BNIP1, BOP1, BRCC3, BRSK2, BTBD1, BUB1, C11orf96, C1orf21, CACNA2D1, CALM1, CALM2, CALM3, CAPG, CAPN2, CAPRIN1, CASP10, CASP4, CASP6, CAT, CAV2, CBLB, CBR1, CCNA2, CCNB1IP1, CCNB2, CCNE1, CCNF, CCP110, CD2AP, CDC25B, CDC25C, CDC37L1, CDC42BPA, CDC42EP1, CDC42EP3, CDC42EP4, CDC6, CDCA7, CDH1, CDH11, CDH13, CDK1, CDK10, CDK16, CDK2, CDKN1C, CDKN2C, CDKN2D, CDKN3, CDR2, CDT1, CDV3, CDYL, CEBPG, CELF2, CENPV, CEP68, CEP70, CERS5, CERS6, CERT1, CFAP410, CFLAR, CGGBP1, CHAF1A, CHCHD10, CHD4, CHN1, CHST2, CIAO1, CIRSR, CISH, CITED2, CKAP2, CKB, CKMT2, CLDN12, CLDN15, CLDN7, CLINT1, CLMB, CLMP, CLNS1A, CLOCK, CNBP, CNKSR2, CNOT4, COG1, COG3, COL18A1, COL4A5, COL5A2, COMMD2, COMTD1, COTL1, COX17, COX5B, CPE, CPT1B, CRABP2, CRACR2B, CRIM1, CRK, CSF1, CSNK1A1, CSNK1E, CSPG4, CSRNP1, CSTF1, CTNND1, CTSA, CTSC, CXADR, CYB561, CYRIA, CYTH1, CYTH3, DAD1, DCAF15, DCAF5, DCTN4, DDN, DDR1, DDX17, DDX25, DDX47, DEPDC1, DEPTOR, DGKZ, DGUOK, DHFR, DLG1, DNAJA3, DNAJB1, DNAJC1, DPM2, DSE, DSEL, DTX3, DUSP6, DYNC1I1, E2F5, ECT2, EDNRB, EFNB3, EGLN1, EID2, EIF1, EIF1AX, EIF1B, EIF2A, EIF2AK2, EIF3D, EIF3G, EIF4A2, EIF5A, ELF2, ELL, ELOA, ELOF1, ELOVL7, EMP2, EMP3, ENG, EPB41L2, EPHA7, ERBB3, ERCC2, ERCC4, ERCC8, ESYT1, ETS2, EXOC6, EXT2, F12, FABP5, FADS1, FADS3, FAM13A, FAM185A, FAM229B, FAM3A, FANCG, FBRSL1, FECH, FGD6, FGFR3, FHIP1A, FHL1, FHL2, FKBP1A, FLAD1, FLNA, FLNB, FN1, FOSL1, FOXC1, FOXN3, FOXO4, FRK, FRMD4A, FSCN1, FUBP1, FURIN, FUT8, FXN, FYN, GABARAPL1, GABRA2, GADD45A, GADD45B, GADD45G, GALNT2, GART, GAS1, GAS6, GATD3, GBP2, GDE1, GFPT2, GJA1, GLA, GLCCI1, GLI3, GLIPR2, GMFG, GMNN, GNAS, GNB1, GNB2, GOLGA4, GOLGA8B, GPC1, GPD1L, GPI, GPNMB, GRIN2B, GRINA, GRK6, GSAP, GSK3B, GSTO1, GTF2E1, GTF2H1, GULP1, H1-0, H2AC6, H2BC21, H3-3B, H3C7, H4C3, HADH, HAS2, HBEGF, HCLS1, HDAC4, HDAC6, HELLS, HES1, HIPK1, HIPK3, HK1, HLA-A, HMGB2, HMGCL, HMGN1, HNRNPL, HRK, HSP90B1, HSPA1L, HSPA4, HSPA5, HSPB1, HSPE1, HSPG2, ICAM2, IDE, IDH2, IDH3A, IDH3B, IFI16, IFITM2, IFNGR1, IFNGR2, IFRD1, IGFBP2, IKZF2, IL13RA1, IL1RAP, IL27RA, ILF3, IMPDH2, INCENP, INO80B, INSIG1, INSR, IQGAP1, IRF1, IRF4, IRF9, IRX5, ITGB1BP2, ITGB5, ITPR3, ITSN1, JAG2, JAGN1, JMY, JUN, JUNB, JUND, KATNB1, KCNA2, KCNB2, KCNC4, KCNK2, KCNN4, KDM1A, KIF11, KIF20A, KIF2C, KIF5B, KLF6, KLF9, KLHL20, KLHL3, KLHL8, KMO, KNL1, KPNB1, KRT18, LAMA1, LAMC1, LAMTOR5, LATS1, LCAT, LCP1, LDHB, LGR4, LHFPL2, LHPP, LIMS1, LMAN2, LMAN2L, LMNB1, LOC728392, LONP1, LONP2, LOX, LRP5, LSM1, LSM2, LUZP1, MANF, MANSC1, MAP1A, MAP1LC3A, MAP1LC3B, MAP2K1, MAP2K3, MAP3K1, MAP4K1, MAPK1, MAPK11, MAPK12, MAPKAP1, MAPKAPK2, MAPRE1, MAPRE2, MAPT, MARS2, MAT2A, MCAM, MCC, MCM5, MED7, MEGF9, MERTK, MEST, MET, METTL8, MFAP2, MFAP3, MGP, MICU1, MIF, MINK1, MKKS, MKNK1, MKRN3, MLST8, MMS19, MNAT1, MOB3C, MOCOS, MRPL45, MS4A3, MSRB2, MT1G, MT2A, MTHFD2, MTMR7, MTMR8, MTRF1, MYC, MYH10, MYO1E, N4BP1, NABP1, NAGPA, NAMPT, NASP, NAV3, NCAPD3, NCOA4, NCOA6, NCOR1, NDFIP2, NDRG1, NDRG2, NDST1, NDUFA11, NDUFAF3, NDUFC1, NDUFS6, NDUFS7, NDUFV1, NEDD4, NELFE, NET1, NFE2L1, NFIB, NFKBIA, NHEJ1, NHERF1, NID1, NLGN1, NMB, NMRK1, NONO, NOTCH3, NPM1, NPNT, NPRL2, NQO1, NR1D2, NR4A2, NRARP, NRBF2, NRM, NRP1, NSL1, NSMAF, NT5E, NUBPL, NUDT7, NUFIP1, NUP188, NUP205, OAZ1, OAZ2, OCIAD2, ODF2, OLA1, ORC2, OSER1, OSMR, OTUD5, P2RX5, P4HA1, PA2G4, PACRGL, PADI2, PALMD, PAM, PARD3, PARD6B, PBX3, PBXIP1, PCGF1, PCLAF, PCNA, PCSK6, PDCD6, PDCD6IP, PDE4B, PDGFC, PDGFRA, PDIA6, PDK3, PDLIM3, PDP1, PDS5B, PECR, PELI1, PELI3, PEPD, PER1, PER2, PEX16, PFKFB2, PFKFB3, PFKL, PFKM, PGAP1, PGM1, PHF1, PHF11, PHLDA1, PHLDA2, PHTF2, PINX1, PIP5K1A, PITRM1, PKP2, PLA2G4A, PLAUR, PLEC, PLEK2, PLEKHA2, PLEKHH3, PLIN5, PLK1, PLK3, PLPP1, PMEL, PMEPA1, PMP2, PNKD, PNO1, PODXL, POLD4, POLR1B, POLR2G, POLR3K, POT1, PPA1, PPIA, PPIF, PPP1R16B, PPP1R2, PPP2CA, PPP2R5C, PRC1, PREB, PRELID3A, PRKAG2, PRKAR1B, PRKAR2B, PRKCA, PRKCD, PRKCE, PRMT2, PRMT5, PROM1, PRPF38A, PRPF39, PRR16, PRRX1, PSAT1, PSEN2, PSMA3, PSMA4, PSMB1, PSMB10, PSMB3, PSMB7, PSMB9, PSMC2, PSMD10, PSMD11, PSMD14, PSMD6, PSME2, PSMF1, PTGFRN, PTGR2, PTPA, PTPN11, PTPN21, PTPRZ1, PXDN, PYCR1, PYGB, PYGM, PYROXD2, QDPR, QTGAL, RAB11A, RAB1A, RAB29, RAB2A, RAB31, RAB33A, RAB35, RAB38, RAB5C, RABEP2, RABGAP1L, RABIF, RAD21, RAD51, RAD54L, RAF1, RALA, RALGAPA1, RAN, RANBP1, RAP1A, RAP1GAP2, RAPGEF2, RARA, RARRES2, RASA1, RASGRP3, RASL11B, RASSF1, RBFA, RBP1, RC3H2, RCC2, RDH11, RELA, RETREG1, RFX5, RGL1, RGS14, RGS2, RHOQ, RIC8B, RIMOC1, RING1, RIPK1, RIPK2, RMI2, RNF103, RNF14, RNF2, RNF220, RNF40, RNF5, RNF6, ROM1, RPL17, RPL26, RPL35, RPL36, RPLP0, RPS24, RPS29, RPS4X, RPS8, RRM2, RUVBL2, RXYLT1, SALL1, SAP30BP, SAXO6, SCP2, SCUBE2, SCYL2, SDC4, SDHA, SDHD, SEC22B, SEL1L, SELENOP, SELENOS, SERBP1, SERGEF, SERPINA5, SF1, SFMBT2, SFPQ, SFT2D3, SGMS1, SH3BGRL3, SH3BP4, SH3GL3, SHC1, SIPA1, SIRAL1, SKI, SKIC2, SKP2, SLC16A2, SLC18A1, SLC1A4, SLC22A23, SLC25A14, SLC25A36, SLC29A1, SLC30A9, SLC35B1, SLC37A3, SLC39A6, SLC66A3, SLC6A8, SLIT2, SMARCE1, SMC3, SMPDL3B, SMTN, SMYD4, SNAP29, SNRPA1, SNRPD2, SNRPD3, SNX10, SOAT1, SOCS3, SOD1, SORBS1, SPG7, SPINDOC, SPOP, SPRED1, SPRY2, SPRYD4, SPSB2, SPTBN1, SQSTM1, SRPK1, SRPRB, SRSF11, SRSF2, SRSF3, SS18, SSB, SSBP1, SSR1, ST6GALNAC4, STAU1, STC1, STC2, STIL, STK11, STK3, STK36, STOM, SUCLG2, SUMF1, SVIL, SWT1, SYNM, SYNPO, SYVN1, TADA2B, TAF1D, TBC1D7, TBCB, TBCE, TBL1X, TCAF1, TCEA1, TCEA2, TCEAL9, TCF20, TCF7, TCTA, TECPR1, TENT4B, TEP1, TF, TFCP2L1, TFG, TGFB3, TGIF2, TGOLN2, THBS1, THBS4, THEMIS2, THOC1, TIAM1, TIMM17B, TIMP3, TIPARP, TIPE1, TIPIN, TJP1, TLE5, TLK2, TLR6, TM4SF1, TMEM106B, TMEM116, TMEM147, TMEM158, TMEM50B, TMEM54, TMEM97, TMEM9B, TMSB10, TMT1A, TNFAIP3, TNFRSF1A, TNFSF10, TNPO1, TNRC6C, TOM1L1, TOP1, TOP2A, TP53, TP73, TPD52, TPM1, TPR, TPRG1L, TPX2, TRA2B, TRADD, TRAF2, TRAPPC1, TRAPPC10, TRIB3, TRIM26, TRIM27, TRIM36, TRIM6, TRIOBP, TRIP11, TRIP13, TSC22D2, TSC22D3, TSPAN33, TSPYL1, TTC3, TTLL11, TUBGCP4, TUFM, TYR, UAP1, UBA52, UBA7, UBB, UBE2C, UBE2H, UBE3C, UFD1, UGGT1, UGP2, UQCRC2, USP25, USP4, UTP4, VAT1, VAX2, VCPKMT, VEGFA, VLDLR, VPS37B, WASHC3, WASHC4, WDR48, WRNIP1, WSB1, WWTR1, XPO1, XPO4, XPOT, XRCC5, YAP1, YWHAH, YWHAZ, ZCCHC24, ZFYVE9, ZMYND11, ZNF136, ZNF143, ZNF148, ZNF177, ZNF274, ZNF277, ZNF350, ZNF428, ZNF503, ZNF550, ZNF83, ZNG1B, ZP3, ZRANB2

Column: NIHMS882515-supplement-Supp_Table_4.xlsx-GSEA_Genesets_Analyzed-ATP6V1E1
Caption: to annotate differentially enriched biological pathways (Fig. 2b, c, Extended Data Fig. 4, and **Supplementary Table 4a–f**)
Genes (957): AACS, AATF, ABAT, ABCC1, ABCC4, ABCC5, ABCD3, ABHD17A, ABRACL, ACADM, ACAT1, ACBD4, ACKR3, ACOT7, ACSL1, ACSL4, ACTG1, ACVR1, ADAMTS12, ADAMTS18, ADAP1, ADARB1, ADCK2, ADD3, ADNP2, ADORA2B, ADPGK, AGPAT4, AIFM1, AIFM2, AIP, AKAP12, AKAP8L, ALDH18A1, ALDH3A1, ALDH3A2, ALDH5A1, ALX1, AMOT, ANP32A, AP1S1, AP2S1, AP3D1, AP3S2, APOE, APTX, ARFGAP3, ARL14EP, ARL6IP1, ARMCX1, ARPC4, ASPA, ASPH, ASRGL1, ASS1, ATAD2, ATF3, ATG101, ATG2B, ATG4A, ATG4C, ATP11A, ATP2C1, ATP5F1A, ATP5PB, ATP5PF, ATP6V1B2, ATP6V1C1, ATP7A, ATXN2, ATXN2L, B4GALT1, B4GALT6, BACH1, BAIAP2, BBLN, BCAP29, BEX3, BFSP1, BLM, BLVRB, BMP6, BMPER, BMPR2, BPGM, BRD1, BTN2A1, C1GALT1, C1R, C1orf74, C6orf120, C6orf89, C9orf40, CA12, CA5B, CAD, CALCOCO2, CALM1, CALM3, CALML4, CAMK2G, CAPN1, CARM1, CASC3, CASP8, CASP9, CBL, CBS, CBX5, CC2D1A, CCDC85B, CCN2, CCNB1, CCND3, CCNE2, CCNL2, CCT7, CD151, CD36, CD74, CD81, CD9, CDC20, CDC25A, CDC34, CDC42EP2, CDC6, CDC7, CDH2, CDK12, CDK5R1, CDK5RAP1, CDKN1A, CDKN2B, CDKN3, CDT1, CEBPZ, CENPA, CENPF, CEP290, CEP55, CEP89, CEP95, CES2, CETN3, CHD3, CHD4, CHEK1, CHMP2B, CHMP7, CHRM1, CHST2, CISH, CLCN4, CLN3, CLN6, CLOCK, CLP1, CLSPN, CMSS1, CNBD2, CNKSR3, CNOT2, CNRIP1, COA1, COIL, COL11A1, COL6A1, COPS3, COPS5, COQ5, COQ9, COX19, COX5A, COX6B1, COX7B, COX7C, COX8A, CPOX, CPSF7, CPT1A, CRADD, CRAT, CREB5, CREBRF, CREG1, CSNK1D, CSRP2, CTSB, CXADR, CYB5A, CYP26B1, CYP2R1, CYRIA, DAB2IP, DAD1, DAP3, DAPK3, DBF4, DCLRE1C, DCP1A, DCTD, DDB2, DDX17, DDX5, DDX52, DDX6, DECR1, DEGS1, DENND11, DENND3, DESI2, DGCR2, DGKD, DGKG, DGKZ, DIP2C, DMRT2, DNAJC2, DNAJC27, DNAJC4, DNAJC9, DONSON, DPM3, DRAM1, DRG2, DSE, DST, DSTN, DTD1, DTNB, DUS1L, DUSP2, DUSP23, DUSP9, DVL3, DYRK1B, DYRK2, DYRK3, E2F1, E2F2, E2F5, EBPL, ECE1, ECPAS, EEF1B2, EEF1D, EEF1E1, EHF, EIF3K, EIF4A3, EIF4H, EIF5B, ELL2, ELMO3, ELOVL6, EMC2, EMILIN2, EMP1, ENPP3, EP300, EPB41L2, EPC2, EPHA2, EPHA3, EPOR, EPS8, ERAP1, ERBIN, ERC1, ERCC5, ERCC6L, ERLIN2, ETF1, ETV3, ETV4, EVA1B, EXO1, F11R, FABP5, FADD, FADS2, FAM161A, FAM162A, FAM221A, FAM234A, FAM43B, FARSA, FBN1, FBN2, FBXL7, FBXO5, FGD4, FGF13, FGFR2, FHOD1, FHOD3, FIGN, FKBP1A, FNBP1L, FOCAD, FOS, FOSB, FOSL2, FOXJ2, FRMD4B, FST, FUT9, FXR1, FYB1, GABARAPL1, GAD1, GADD45A, GALNT3, GALNT5, GARRE1, GATAD1, GATAD2A, GBA2, GDE1, GDI2, GEM, GFM2, GFPT1, GFUS, GGA3, GGNBP2, GHITM, GIGYF2, GLCCI1, GLCE, GLRB, GLRX2, GM2A, GMCL1, GMNN, GNA13, GNB4, GNPDA1, GNS, GOLGA4, GPAT4, GPC1, GPD2, GPI, GPR17, GPR37, GPS2, GRAMD2B, GRB10, GSK3B, GSPT1, GSTT1, GTF2B, H2AC16, H2BC21, H3-3B, H4C1, H4C8, HADHB, HBD, HBEGF, HBS1L, HCLS1, HDGF, HECA, HERC5, HEXA, HIPK1, HIPK2, HK1, HK2, HLA-DMA, HLA-DMB, HLA-E, HLA-F, HLF, HMBS, HMGB2, HNRNPA1, HOMER1, HPRT1, HPS1, HSPA1B, HSPA6, HSPE1, HSPH1, IARS2, ICAM1, IDH1, IDH3B, IER5, IFI16, IFNGR1, IFT38, IGF2BP3, IGF2R, IGFBP2, IL12RB2, IL17D, IL17RB, IL1RAP, IL6ST, ILF3, IMPA2, INAVA, INPP4A, INPPL1, IPO5, IRAK2, IRF1, IRX3, ISCA1, ISCU, ITGAV, ITPA, ITPR2, ITPRID2, JADE1, JAG2, JPH1, KAT7, KBTBD8, KCNIP1, KCNN2, KCTD14, KDELR2, KDM7A, KHSRP, KIF1B, KIF20B, KIF2C, KIF4B, KLC1, KLC4, KLHL2, KNTC1, KRAS, KRI1, KTN1, LARGE1, LAS1L, LASP1, LATS2, LBR, LDB1, LEAP2, LGALSL, LHFPL6, LIN9, LITAF, LNP1, LPAR1, LPIN1, LRIG1, LRIG2, LRRC37A2, LRRC8C, LST1, LTA4H, MACIR, MAFF, MANBA, MAP2, MAP2K6, MAP3K13, MAPK10, MAPK14, MAPK8, MAPK8IP1, MAPKAPK3, MAPRE2, MBNL1, MBP, MCM10, MCM4, MCM6, MCOLN1, MDFIC, MDK, MECOM, MED6, METTL6, MEX3B, MFN2, MGST3, MICB, MINDY1, MINPP1, MKNK1, MLLT3, MMS19, MNAT1, MORC3, MPRIP, MPST, MPZ, MRPL35, MRPL41, MRPL49, MSH5, MSL1, MSL3, MSRB3, MT1G, MTAP, MTHFD2L, MTIF3, MTURN, MXRA7, MYC, MYL6, MYNN, MYO10, MYO18A, MYO5C, NAB2, NACA, NASP, NAT9, NAXD, NBR1, NCAPH, NCK1, NCK2, NCLN, NCOR2, NDN, NDUFB11, NDUFB8, NDUFC2, NDUFS2, NEDD4L, NEK2, NFIX, NFKB2, NHEJ1, NHERF1, NHERF2, NHP2, NID2, NINJ1, NKTR, NKX6-1, NLK, NMT1, NNT, NOD2, NOVA1, NR1H2, NRAS, NRDC, NRIP1, NRP1, NRP2, NSD3, NSMAF, NT5M, NTAN1, NTS, NUBP1, NUCLEOLIN, NUDT1, NUDT9, NUFIP1, NUP107, NUP50, OGA, OGFOD2, OGT, OPA1, ORAI1, OSMR, OSR1, P4HB, PACSIN2, PACSIN3, PALLD, PAPSS1, PAQR4, PARD6A, PARP1, PARP11, PBXIP1, PC, PCLAF, PDCD10, PDCD6, PDCD6IP, PDE4B, PDGFD, PDIA3, PDPK1, PDPN, PDPR, PDS5A, PDS5B, PEG10, PEPD, PEX10, PFKFB3, PFN2, PGF, PHF12, PHF19, PHF20L1, PHF3, PHKG2, PHLDA1, PI4K2A, PIK3R3, PIMREG, PIN4, PITPNA, PLAUR, PLCB1, PLEKHB1, PLOD2, PLOD3, PLPP3, PLSCR1, PLTP, PLXND1, PMAIP1, PML, PMP22, PNN, PNPLA3, PODXL, POLA2, POLR1H, POLR2H, POLRMT, PON2, POU4F1, PPID, PPP1R10, PPP1R3C, PPP1R9A, PPP2R1B, PPP2R5B, PPP3CA, PRDX2, PRIMA1, PRKACB, PRKAR1A, PRKCA, PRKCI, PRKDC, PRRX1, PSMA1, PSMA3, PSMB10, PSMB2, PSMB4, PSMB8, PSMC1, PSMD11, PSMD14, PSMD6, PTGDS, PTGR1, PTK2, PTMS, PTPN12, PTPRCAP, PXDN, RAB11FIP2, RABGAP1L, RABGGTB, RAD21, RAD51, RAF1, RAI14, RANBP2, RAPGEF4, RARB, RASA1, RBFOX2, RBM10, RBMS1, RBMS3, RCHY1, RDH5, REC8, RECQL, REEP4, REL, RELA, RERE, RETSAT, RFC4, RFX5, RGR, RGS2, RIC8B, RICTOR, RIDA, RIOK3, RIPOR2, RMDN3, RNASET2, RND3, RNF121, RNF125, RNF139, RNF19B, RNF41, RNPC3, ROM1, RPA2, RPA4, RPGR, RPL15, RPS14, RPS2, RPS23, RPS25, RPS28, RPS29, RPS5, RPS6KA5, RPS9, RRAGD, RRAS, RRAS2, RRP1B, RRS1, RSF1, RTL8C, RUVBL1, SAMHD1, SAR1A, SART1, SCYL1, SDC2, SDHB, SEC22C, SEH1L, SELENBP1, SEMA3C, SEMA4F, SEMA7A, SERPINA5, SERPINB6, SERPINE2, SERPINF1, SERTAD1, SETD7, SF1, SFXN3, SGSM3, SH2B1, SH3BGRL2, SHMT2, SIAH2, SIGMAR1, SIX1, SKIC2, SKP1, SLAMF9, SLBP, SLC16A1, SLC19A1, SLC1A4, SLC20A1, SLC29A2, SLC2A10, SLC2A3, SLC35A1, SLC37A1, SLC37A4, SLC38A1, SLC3A2, SLC43A3, SLC6A8, SLC7A5, SLC7A8, SLC8B1, SLCO5A1, SLF1, SLK, SMAD3, SMAD5, SMAD7, SMARCA1, SMARCA5, SMARCAD1, SMARCD2, SMC2, SMIM3, SMURF1, SNRK, SNRPD3, SNX8, SOCS2, SOD1, SORL1, SOS1, SP2, SPAG5, SPARC, SPART, SPIN4, SPOCK1, SPRY4, SPTLC1, SRCAP, SREK1, SRF, SRGN, SRPRB, SRSF11, SRSF12, SRSF3, SRSF4, SSPN, ST3GAL4, ST6GALNAC2, ST6GALNAC3, STAM, STAMBP, STARD3, STAT3, STK17A, STK3, STMN1, STRN, STX2, STXBP6, SUZ12, SYNGR1, TAB2, TAF11, TARS1, TBC1D2, TBC1D31, TBC1D4, TCF7L2, TCFL5, TDG, TENT2, TFDP1, TGFA, TGFBR2, TGFBR3, THBS1, THOC2, THUMPD3, TIA1, TIMM10, TIMM17A, TIMM22, TIMP2, TIPARP, TMBIM1, TMED4, TMEM109, TMEM126B, TMEM217, TMEM223, TMEM38A, TMEM97, TMF1, TMPO, TNFAIP3, TNFAIP6, TNFRSF12A, TNFSF13, TNK2, TNKS, TNPO1, TOB1, TOX, TOX4, TP53, TP53BP1, TPI1, TPP2, TPX2, TRADD, TRAF4, TRIAP1, TRIB2, TRIM13, TRIP13, TSPAN6, TSPAN7, TST, TUBB4B, U2AF1, UBA52, UBC, UBE2C, UBE2D1, UBE2E1, UBE2J1, UBE2Q1, UBE3A, UBXN4, UBXN7, UBXN8, UPF1, UQCRC1, USP10, USP24, USP4, UTP4, VAMP2, VCL, VCP, VCPKMT, VDAC1, VDAC2, VGLL4, VPS54, VWA5A, VWF, WDR59, WEE1, WFS1, WRNIP1, WWTR1, XPO7, XRCC4, XRCC5, XYLB, XYLT1, YPEL5, YWHAH, YWHAZ, ZBTB14, ZBTB21, ZC3HAV1, ZCCHC24, ZCCHC8, ZER1, ZHX3, ZMYM2, ZNF136, ZNF148, ZNF157, ZNF174, ZNF182, ZNF274, ZNF304, ZNF365, ZNF398, ZNF500, ZNF512B, ZNF672, ZNF746, ZNF784, ZNF827, ZNF853, ZNF91, ZNRF2

Column: NIHMS882515-supplement-Supp_Table_4.xlsx-GSEA_Genesets_Analyzed-SLC25A17
Caption: to annotate differentially enriched biological pathways (Fig. 2b, c, Extended Data Fig. 4, and **Supplementary Table 4a–f**)
Genes (951): AARS1, AATF, ABAT, ABCA2, ABCA8, ABCB8, ABI1, ABI2, ACADM, ACADS, ACBD5, ACO2, ACOT9, ACP5, ACSL3, ACTR3, ACYP1, ADA, ADAM15, ADAM17, ADAMTS1, ADCY2, ADGRL3, ADNP, AEBP2, AGO2, AGPAT5, AKT1S1, ALDH2, AMOT, AMOTL2, ANAPC11, ANAPC15, ANGPT1, ANKH, ANXA1, ANXA11, ANXA4, AP1S1, APLP1, APOOL, APRT, AQP6, ARCN1, ARF1, ARF6, ARFGAP3, ARHGAP20, ARHGAP21, ARHGAP22, ARHGEF2, ARHGEF28, ARHGEF3, ARL4A, ARPC1B, ARPC2, ARRB1, ASPM, ASXL1, ASXL2, ATF2, ATF3, ATF6B, ATG4A, ATP13A3, ATP1A1, ATP2B1, ATP5MF, ATP6V1B1, ATP7A, ATXN7, AUH, AZIN1, B2M, B4GALT6, BAK1, BATF3, BBLN, BBOX1, BICD1, BIRC5, BLVRB, BMP2, BNIP3, BNIP3L, BPGM, BRCA1, BRIP1, BTF3, BTG1, BTN2A1, BUB1, C1QTNF3, C1orf54, C5, C9orf40, CABLES1, CALCOCO1, CAMK2D, CAMKK2, CANT1, CASK, CASP2, CASP9, CAST, CAT, CAVIN1, CBFB, CCAR1, CCN2, CCNA2, CCNB2, CCND1, CCNG1, CCS, CCT4, CCT5, CD47, CD81, CDC27, CDC42BPB, CDC42EP3, CDC42EP4, CDCA5, CDH13, CDH8, CDK10, CDK16, CDKN2A, CDKN2C, CDT1, CENPT, CENPU, CEP350, CEP55, CERK, CHCHD6, CHEK2, CHMP1A, CHN2, CHRM1, CHST2, CHST3, CHURC1, CIT, CKAP2, CLDN14, CLHC1, CLK1, CLK3, CLN6, CLOCK, CLPTM1, CMTR1, CNN3, CNNM4, CNOT8, CNP, CNTRL, COA1, COCH, COG2, COG7, COL11A2, COL12A1, COL3A1, COL5A2, COL6A2, COL9A1, COTL1, COX5A, CPNE1, CPSF1, CPSF4, CPT1B, CPVL, CREB5, CRELD2, CREM, CRIM1, CRIP1, CRISPLD1, CRYGS, CSNK1E, CSNK1G1, CSTB, CTPS1, CTRL, CTSC, CTSF, CUTC, CYCS, CYP2J2, CYP2R1, CYRIB, CYTH2, DAP, DDB1, DDR1, DDX25, DDX6, DEK, DHFR, DHRS12, DHX29, DLAT, DLG1, DMPK, DNAJB4, DNAJC15, DOLPP1, DPH5, DSG2, DTX3L, DUS2, DUSP1, DUSP9, DYNLT3, DYRK1A, EBP, ECHS1, ECPAS, EDEM2, EEF1G, EFHD2, EFNA3, EGR1, EIF1B, EIF3A, EIF3J, EIF3K, EIF4A1, EIF4A3, EIF6, EML2, EMP1, EMP3, ENAH, ENDOG, ENPP2, EPC1, EPHA2, EPS8, ERBB3, ERC1, ERCC3, ERGIC3, ERLIN1, ETFA, ETHE1, ETNK1, ETV1, EXOC3, EXOSC9, EZH2, FAM114A1, FAM221A, FAM53C, FARP2, FAXDC2, FDFT1, FEM1B, FEM1C, FHL2, FKBP1A, FLNA, FLNB, FOS, FOSL1, FOXC1, FTH1, FTO, FURIN, FUT9, FYB1, FZD2, FZD3, FZD7, GADD45A, GADD45G, GAPDH, GAS1, GAS2, GAS6, GDE1, GDF10, GEMIN5, GGCT, GINS2, GJA3, GNA13, GNAO1, GNAQ, GNAZ, GNG11, GNS, GOLIM4, GORASP2, GPAM, GPC3, GPRC5B, GPX4, GRAMD4, GRB2, GRN, GRWD1, GSK3B, GSTZ1, GTF3A, GUCY1B1, H1-10, H2AC7, H2AX, H2AZ1, H2BC11, H4C2, H4C4, HAGH, HAUS3, HBE1, HBP1, HCLS1, HDAC1, HDAC9, HECTD2, HEG1, HERC6, HERPUD1, HIC2, HIKESHI, HIRA, HK2, HLA-E, HLF, HLTF, HMGA1, HMGB1, HMGN1, HMOX1, HNMT, HNRNPA0, HNRNPDL, HSD17B10, HSDL2, HSF2, HSP90B1, HSPA13, HSPA1A, HSPB1, HSPBP1, HSPE1, ICAM2, ID2, IDI1, IER5, IFFO1, IFI16, IFITM2, IFT20, IFTAP, IL12A, IL27RA, IL4R, IL7R, ILF2, INSIG1, INTS7, INTS8, IPO13, IPO5, IPO8, IQGAP3, IRF2BP2, IRF2BPL, IRF9, IRS1, ITGA5, ITGA7, ITGB1, ITGB3, ITGB3BP, ITPA, ITPKB, ITSN1, IVD, JADE3, JAG2, JAGN1, JAM3, JMJD8, JMY, JUN, JUND, KAT7, KCNIP1, KCNN2, KCTD12, KDELR3, KDM5C, KIF11, KIF15, KIF22, KIF23, KIF2A, KIT, KITLG, KLHL24, KLHL8, KLHL9, KPNB1, KPTN, KRT18, LARGE1, LBR, LGMN, LHX2, LIMK1, LMNA, LMNB1, LMO1, LONP2, LOX, LPAR1, LPIN1, LRP6, LRP8, LTB4R2, LY96, LYPD1, LYST, MAN1C1, MAN2A1, MAN2B1, MANF, MAP2K7, MAP3K1, MAP3K11, MAPK1, MAPK11, MAPK13, MAPKAPK2, MAPT, MARCKS, MATN4, MAZ, MBD2, MBLAC1, MBP, MCM5, MDFIC, MDH1B, MDM4, MED1, MED21, MED6, MED7, METTL3, MEX3B, MFAP1, MGLL, MGP, MICA, MICALL1, MIER1, MITF, MMP14, MOGAT1, MORF4L1, MOSPD3, MRAP2, MRPL18, MRPL3, MRPL42, MRPL58, MRPS18A, MRPS21, MSH6, MT1X, MT2A, MTHFD1, MTIF2, MVK, MXD1, MYBL2, MYC, MYDGF, MYH14, MYLIP, MYO10, NAP1L1, NARS1, NCAPD2, NCAPG, NCKIPSD, NDUFA10, NDUFA12, NDUFA13, NDUFA5, NDUFB10, NDUFB3, NDUFS1, NDUFS2, NDUFS3, NDUFS6, NDUFV2, NECAB3, NECTIN3, NEK2, NEK3, NEK4, NES, NF1, NFIL3, NFKB2, NIBAN2, NISCH, NLE1, NLN, NME1, NOP2, NPDC1, NPM1, NQO1, NR2F1, NR2F2, NR4A3, NRAS, NRGN, NSD1, NSDHL, NT5M, NUAK1, NUDT21, NUP43, NVL, OPRD1, ORC2, OSGIN1, OSTF1, OTUB2, P2RX5, P4HA1, PA2G4, PABPC1, PABPN1, PACSIN2, PARD6B, PARP1, PATZ1, PAXIP1, PCBP4, PCGF6, PCNA, PCSK7, PCTP, PDE3B, PDGFC, PDGFD, PDHA1, PDIA2, PDS5A, PEBP1, PECR, PEG10, PER2, PEX14, PEX5, PFDN4, PFDN5, PFKFB3, PFKFB4, PGK1, PGPEP1, PHACTR1, PHF12, PHF5A, PHGDH, PI4K2B, PIK3CA, PINK1, PITPNC1, PITRM1, PKD2, PKDCC, PKP2, PLAAT4, PLCXD2, PLD1, PLEKHF2, PLEKHO1, PLOD3, PLPP3, PLPPR1, PM20D2, PML, PMS1, POFUT1, POGZ, POLE, POLE2, POLR2H, POLR2I, POLR3C, POU4F1, PPM1D, PPP1CC, PPP1R16B, PPP1R8, PPP2R3A, PPP3CC, PPP6C, PRC1, PRKCI, PRKD2, PRKD3, PRNP, PRRC2B, PRRG1, PSEN1, PSMA2, PSMB3, PSMB5, PSMB9, PSMC1, PSMC2, PSMC3, PSMD12, PSMD3, PSME4, PTBP1, PTER, PTK2B, PTN, PTPN13, PTPN4, PTPRZ1, PUF60, PUM3, PXMP2, QKI, RAB2A, RAD51, RAE1, RALA, RALB, RAN, RAP1A, RAP1B, RAP1GDS1, RARS1, RASA1, RASA3, RB1, RBFOX2, RBM25, RBM43, RBMX, RBP1, RCBTB2, RECQL, REL, RELB, RETREG1, REV3L, REXO4, RFC1, RFC5, RFX7, RGMB, RGS16, RGS19, RGS2, RHOA, RHOB, RHOBTB2, RIPK1, RND1, RND3, RNF125, ROCK2, RPA2, RPA3, RPL18, RPL22, RPL22L1, RPL24, RPL7, RPS10, RPS24, RPS26, RPS6, RPS6KA1, RPUSD2, RRBP1, RRP12, RRP36, RSF1, RSRP1, RTKN, RTL10, RUFY3, RUVBL1, RWDD1, SACK1D, SAMM50, SAT1, SCAF8, SCAMP1, SCG5, SCN1B, SCUBE1, SDC2, SDC4, SDF2L1, SDHB, SELENOS, SERINC3, SERPINA3, SERPINB6, SERPINH1, SERPINI1, SESN2, SET, SETMAR, SFMBT2, SFPQ, SFRP2, SFSWAP, SGCD, SGMS1, SH3BP4, SHC3, SHOC2, SHROOM3, SIAH1, SIK1, SIK2, SIL1, SIN3A, SLC11A2, SLC12A4, SLC16A2, SLC1A4, SLC20A1, SLC20A2, SLC25A37, SLC25A40, SLC25A51, SLC26A2, SLC2A1, SLC2A6, SLC30A1, SLC35B1, SLC35D1, SLC48A1, SLC4A3, SLC52A2, SLC66A3, SLC6A6, SLC7A2, SLF2, SLIT2, SMAD3, SMAD7, SMARCD3, SMC1A, SMC2, SMC4, SMOX, SMS, SNAPIN, SNRNP200, SNRNP25, SNRNP40, SNRPE, SNX10, SNX5, SOCS5, SOD1, SOD2, SORBS2, SORD, SOS1, SOX2, SOX4, SP1, SPAG7, SPATA13, SPATS2L, SPC25, SPINT1, SPOP, SPP1, SQSTM1, SRCAP, SRGAP1, SRP9, SRPK1, SRSF1, SRSF3, SRSF5, SSB, SSBP3, ST3GAL6, ST6GAL1, ST6GALNAC5, STAG2, STARD5, STAT3, STBD1, STIMATE, STMN1, STOM, STOML1, STX16, STX17, STX5, SUN2, SYF2, TADA3, TAF1B, TAF1L, TAF9, TALDO1, TAPT1, TARBP2, TAS2R10, TAX1BP3, TCEA1, TCEAL1, TCEAL4, TERF2, TEX2, TEX9, TFPI2, THBS4, THEM4, THRB, TIAL1, TICRR, TIMELESS, TIMM13, TIMM23, TIMP1, TINF2, TIPIN, TK2, TLE4, TM4SF1, TMC7, TMCC3, TMEM115, TMEM135, TMEM181, TMOD2, TMPO, TNFAIP3, TNFAIP8, TNFRSF12A, TNFRSF1A, TNFSF12, TNIK, TNS1, TOE1, TOR1A, TP53, TP53BP1, TP73, TPD52L1, TPM2, TPRA1, TPRKB, TRAPPC8, TRIB2, TRIM16, TRIP13, TRNAU1AP, TSC22D1, TSC22D3, TTC12, TTLL7, TUBA4A, TUBB4B, TUBG1, TUBGCP3, TUFT1, TWF1, TXN2, TXNDC5, TXNIP, TXNL1, TYMS, U2SURP, UBE2A, UBE2E1, UBE2J1, UBE2N, UBR2, UCK2, UEVLD, UGCG, UGDH, UGP2, UQCRB, USP1, USP2, USP48, VAMP2, VAMP3, VAMP5, VCL, VEGFA, VPS37A, VPS4A, VWA5A, WBP1L, WDPCP, WEE1, WIPF2, WLS, WNK1, WWTR1, XBP1, XPO1, XPO6, XRCC5, YBX2, YPEL1, YWHAB, ZBTB6, ZCCHC14, ZDHHC17, ZFYVE26, ZFYVE9, ZIC1, ZNF124, ZNF135, ZNF148, ZNF274, ZNF281, ZNF395, ZNF428, ZNF516, ZNF536, ZNF658, ZNF703, ZNF710, ZNF85, ZRANB2, ZWILCH, ZWINT
